Paper: PMC3696107
Gene lists read by software from the paper's tables and supplementary files (Rummagene). Names were converted to human gene symbols, whatever the organism studied; row order is not kept.

Column: pone.0067291.s003.xls-163genes_IAvsII-Gene_Symbol
Caption: and Figure 3A and 163 genes differentially expressed between meningioma subgroups benignA and atypical (**Table S2**)  Genes differentially expressed between meningioma IA and II. (XLS)  Click here for additional data file
Genes (104): AOPEP, LGR4, APOE, PPM1H, CNPY3, WIPI1, SLC25A43, RBPMS, ZNF512B, LGALSL, CPM, TRIM52, CLEC4E, NRP1, MT1X, RHOJ, TAF1D, ABCA8, TES, TPM2, ENTPD4, PTCD3, LMO3, EPPIN, VANGL1, CEP152, P2RY8, MID1, ZNF514, MS4A14, NUB1, GXYLT1, SAMD12, INTU, PELI1, INSIG2, ACHE, SLC44A1, NALCN, SIGLEC10, HMGCLL1, ZNF300, CPLANE1, CTSV, MAP3K20, PBLD, ALOX15B, MT1H, ACSF2, DMD, CCNE1, CLK4, PPL, TMTC3, KCNK1, ARHGAP28, PHGDH, RUFY3, PLXDC1, VTN, TRIM5, SPTBN1, CXADR, NUDT13, CD1D, MT2A, ENAH, DISC1, OLAH, PIK3C2B, IRS1, SEMA5A, MAP3K5, ID2, RBM15, KCNS1, ERO1A, MT1M, TMEM117, WDR86, ACADL, MT1E, LIMCH1, BEND7, RAB11A, LAMB1, LAMA1, NR2F2, MT1HL1, MGP, TCEAL2, ARHGAP24, NFATC2IP, GNA14, GANC, RECK, EPB41L5, MCAM, HEY2, LRRC17, SCUBE3, DSG2, AZI2, AKAP12

Column: pone.0067291.pdf-0-Gene_Symbol
Genes (26): TUG1, KANSL1L, VEZT, IGF1R, LMO3, KAZALD1, HOXA3, ZNF426, RASSF8, HOXA2, HMGCLL1, DCAF16, PCDH20, ZNF514, MATCAP2, C2orf68, TMT1A, CPLANE1, ARL4A, HOXB3, SSPN, LAMB1, IFT27, MCAM, HOXB6, F3

Column: pone.0067291.pdf-1-Gene_Symbol
Genes (8): GAS2, RFLNA, SLC19A2, ARHGAP28, PAWR, IGF1R, CCND2, LARP1B
